Gene lists read by software from the paper's tables and supplementary files (Rummagene). Names were converted to human gene symbols, whatever the organism studied; row order is not kept.

Genes (50): LY6K, DLX3, KIRREL2, GDPD2, FIGNL2, KCNQ3, IGF2BP1, NR6A1, SH2D5, ANKLE1, DCDC2, HSF2BP, COL11A2, CD47, INSL3, TMEM63C, STK32C, BMP7, DLL3, PSAT1, SLC16A5, SLC4A11, SCN4A, CDH6, EPPK1, VGLL1, COL26A1, MACC1, KAZN, PRSS50, PARD6B, DUSP9, HMGA2, ARL4C, GPR158, NPW, CLCNKB, NKAIN4, DLX4, SPSB4, CBS, PLEKHG4, TCF15, C1QL4, BRME1, GAL, UPK3B, RYR1, MMP7, CTCFL
Column: 13046_2022_2419_MOESM1_ESM.docx-0-Gene
Caption: For more details, see Supplemental Experimental Procedures. Reagents and chemicals are summarized in Table S**3**  Additional file 1

Genes (21): SDHC, ATP5PF, ATP5MG, ATP5PB, ATP5F1C, COX6A1, NDUFB5, ATP5PD, NDUFB2, NDUFB1, NDUFB11, ATP5MC3, COX7B, NDUFB8, COX8C, COX6C, ATP5ME, COX8A, NDUFB6, SDHB, DMAC2L
Column: 13046_2022_2419_MOESM1_ESM.docx-1-Gene_Name
Caption: For more details, see Supplemental Experimental Procedures. Reagents and chemicals are summarized in Table S**3**  Additional file 1

Paper: PMC9373370
